Paper: PMC3909888
Gene lists read by software from the paper's tables and supplementary files (Rummagene). Names were converted to human gene symbols, whatever the organism studied; row order is not kept.

Column: emm2013135a.nxml--Gene
Caption: RG-3000 Real-Time PCR System (Qiagen). The primers used in the PCR are described in **Table 1**  Primer sequences for real-time PCR analysisGAPDHiNOSArg1IL-6IL-1βMCP-1CD206IL-4RIL-10
Genes (5): IL6 GAPDH CCL2 IL10 MRC1
